Paper: PMC4111910
Gene lists read by software from the paper's tables and supplementary files (Rummagene). Names were converted to human gene symbols, whatever the organism studied; row order is not kept.

Column: jiu140.nxml--Gene
Caption: Given the implication of the IL-1**2**  Coverage of the 14 IL-12/IFN-γ Circuit Candidate Genes Based on Common SNPs Included in The International Hapmap Project CEU PopulationIFNGIFNGR1IFNGR2IL12AIL12BIL12RB1IL12RB2IL23AIL23RJAK1JAK2STAT1STAT4TYK2
Genes (14): IL23R JAK2 IL23A IFNGR1 IL12A STAT1 JAK1 IL12RB2 STAT4 IL12RB1 IL12B IFNG IFNGR2 TYK2

Column: supp_jiu140_jiu140supp.docx-3-Gene
Caption: Supplementary Data
Genes (13): IFNGR2 IL12RB1 STAT4 IFNG IL23R IFNGR1 JAK1 JAK2 IL12B TYK2 IL12A STAT1 IL12RB2
